Source: Rummagene, which extracts columns of genes from supplementary tables. Genes are given as human symbols even where the study used another organism, and not in the table's order.

Genes (401): AAK1, AAMDC, ABCB10, ABL2, ABTB3, ACKR3, ACOX1, ACTN4, ADA2, ADAM12, ADAMTS17, ADNP2, AFAP1, AFF4, AGBL3, AHCYL1, AKIRIN1, ALAD, ALG12, ANAPC16, AP3D1, AP5M1, APEX1, ARHGEF10, ARHGEF10L, ARHGEF12, ARID4A, ARL8B, ASXL3, ATG13, ATP13A4, ATP6V1C2, ATP8A1, ATXN1, ATXN1L, ATXN7, AVPR1A, B9D1, BAG3, BAG5, BLOC1S5, BMP2, BNC2, BNIP2, BRIP1, BTBD7, C17orf75, C5orf63, C6orf62, CACUL1, CAMK1D, CAMK4, CAND1, CASP7, CC2D2B, CCL28, CCM2, CCNT2, CD164, CD207, CD38, CDCA7, CDH8, CDKN2AIP, CEMIP, CENPN, CFL2, CHD2, CHD9, CHRNA3, CLCN6, CLDN16, CLEC6A, CLIP4, CLVS2, CNR2, CNTD1, COL4A4, CORO1C, CPLX2, CREBRF, CUX2, CYBRD1, DCDC2, DDAH1, DDHD1, DDX3X, DIXDC1, DMRT3, DNAI4, DPAGT1, DTWD1, EFR3A, EIF2S2, EIF4E3, ELAVL4, EPCIP, ERC1, ERLIN1, ETNK1, ETS2, EVA1A, EXOC2, FABP7, FANCL, FLT1, FOXC1, FOXJ2, FOXK1, FOXN2, FSIP1, FZD4, GAD1, GALNT15, GBP6, GCC2, GFRA1, GIGYF2, GNB5, GOPC, GRIA3, GTF2A1, GUCD1, HABP2, HIC2, HIF1A, HLA-DMB, HMGCR, HOXC4, HOXD3, HRH4, HSF2, HSPD1, HYCC2, IDI2, IFT54, IGF2R, IGFBP3, IGSF3, IKZF1, IKZF2, IL17RD, ILF3, IRGQ, ITGB7, ITGB8, KALRN, KANSL1, KANSL3, KCNC2, KCNJ10, KCTD2, KDELR3, KDM5A, KIAA1549, KIDINS220, KLF12, KLF8, KLHL14, KLHL24, KPNA1, KPNA4, KRIT1, LARP4, LAYN, LCOR, LCT, LEKR1, LGI2, LHFPL5, LIN28B, LITAF, LMBR1, LMNB2, LMO4, LRIG1, LRP8, LRRC59, LYN, MAP3K2, MAP3K20, MAP6, MARCHF6, MASP1, MBLAC2, MCF2L2, MDGA2, MEA1, MED14, MEF2C, MEOX1, MICU3, MLLT11, MME, MPHOSPH8, MPZL2, MTMR4, MTX3, MYL12A, NAA40, NAP1L2, NCOA2, NDUFA5, NEK2, NEK5, NEK7, NEUROD4, NFAT5, NFATC4, NFYA, NHLH2, NNT, NOAZFP, NPAS3, NPHS2, NRCAM, NSF, NSUN7, NTRK2, NUBP1, NUFIP2, NUP88, ONECUT2, OPHN1, OSBPL3, PAN3, PAXBP1, PCDH17, PCNX1, PCSK5, PDS5A, PEX11B, PLCXD3, PLEKHA7, PLEKHS1, PLXDC2, PMEPA1, POGLUT1, PPP1R3B, PRELID2, PRICKLE2, PRR9, PRX, PSMC2, PSMD12, PTPDC1, PTPN12, PTPN14, PURB, QNG1, RAF1, RAG1, RANGAP1, RAPGEF2, RASSF8, RB1, RC3H1, RCAN1, RFPL4B, RGS5, RIOK3, RND3, RNF130, RNF222, RPL7L1, RPS6KA6, RRS1, RTN4, RUNX2, SARM1, SCAI, SCLT1, SELENOT, SERBP1, SERINC1, SERTAD2, SEZ6L, SFXN1, SGCG, SGPL1, SH3BGRL2, SH3BP5, SH3RF3, SHISA6, SIX4, SLC16A1, SLC16A6, SLC24A4, SLC26A7, SLC30A4, SLC38A1, SLC44A1, SLC4A10, SLC5A5, SMCO4, SNAI2, SNAP23, SNAP91, SNX27, SORT1, SOWAHC, SP100, SPON1, SPPL3, SPRED1, SPRTN, SPRY3, SPRYD7, SRL, SRRM1, SSTR2, ST8SIA1, STAM2, STEAP2, STRADA, STXBP6, SUMO1, SV2B, SV2C, TAF11, TAF1B, TANC2, TAOK1, TBC1D4, TBC1D5, TBCK, TCF12, TEAD4, TFE3, TGFA, THBD, TIPARP, TMEM154, TMEM232, TMEM237, TMEM268, TMEM59, TMEM87B, TNKS, TPP2, TRABD, TRAPPC8, TRDMT1, TRIM34, TRIM36, TRIM39, TRIM59, TRIM6-TRIM34, TRIM66, TTC14, TTC7B, TXNIP, UBAP1, UBFD1, UBN2, UGT2B28, UGT2B7, ULK2, UNC13A, USH2A, USP18, USP42, UTP15, VANGL1, VAPB, VAV3, VEZF1, WARS2, WDR7, WWTR1, XPO4, YIPF5, YTHDF2, ZC2HC1C, ZC3HAV1, ZEB1, ZEB2, ZFP1, ZFTA, ZFX, ZFYVE26, ZHX3, ZKSCAN1, ZNF12, ZNF140, ZNF189, ZNF236, ZNF250, ZNF264, ZNF268, ZNF273, ZNF322, ZNF37A, ZNF395, ZNF441, ZNF510, ZNF611, ZNF709, ZNF71, ZNF74, ZNF780B
Column: 12967_2023_4140_MOESM3_ESM.xlsx-miRDB-Unnamed_1
Caption: as pairing with A instead of C, resulting in changes in the targeting mRNA [2**3**]  Additional file 3. Excel2_miR 146a target

Genes (287): ABCB1, ABCB10, ACBD3, ACKR3, ACOX1, ACTL10, ACTN4, ADAMTS5, AFAP1, AHCYL1, AIFM1, ALG12, ANKRD34B, ANKRD49, APEX1, ARHGAP15, ARID4A, ATP6V1C2, ATP8A1, ATPSCKMT, AVPR1A, BAG3, BHLHE40, BIRC3, BOD1L2, BTN2A1, C1orf116, C6orf62, C6orf89, CARD18, CASP7, CBR1, CC2D2B, CCDC39, CCDC73, CCL4L1, CCR5, CD101, CD207, CD84, CDCA7, CDH19, CDKN2AIP, CDNF, CDY1, CDY1B, CDY2A, CDY2B, CEACAM6, CFAP107, CFAP20DC, CFAP47, CHD9, CIMIP5, CLDN16, CLEC6A, CLTA, CNTD1, COMMD8, CORO1C, COX15, CPLX2, DDAH1, DEFB4A, DEFB4B, DERL2, DNAAF19, DNAI4, DYDC1, EFCAB9, EGFL8, EIF1AD, EPCIP, EPO, EVA1A, FAM107A, FAM120AOS, FAM169A, FAM171B, FANCL, FCRL5, FER, FFAR2, FOXC1, FRRS1L, G0S2, G2E3, GAST, GCNT4, GFM2, GIMAP8, GPR12, GRIN2B, GSKIP, GSTK1, H2AC6, H2BC18, HABP2, HCAR2, HCAR3, HELLS, HHEX, HIRIP3, HLA-DMB, HMGCR, HMGN2, HOXC9, HS3ST3B1, HSPD1, HYCC1, IDNK, IGFBP3, IL22RA2, KANSL3, KCNH5, KCNJ10, KCTD2, KDELR3, KLF12, KPRP, KRT18, KRTAP4-3, LACTB2, LHFPL5, LIN28B, LIPT2, LITAF, LMBR1, LMO4, LPP, LRIG1, LYRM2, MANEA, MAP3K20, MBLAC2, MDM4, METTL14, MFAP3, MLANA, MLF1, MOB1A, MRPL45, MTX3, MYL12A, NAA40, NAALADL2, NAP1L2, NEK5, NEUROD4, NFU1, NFYA, NHLH2, NNT, NSUN7, NUBP1, NUS1, OGDHL, ONECUT2, OR1Q1, OR7A17, OSGIN2, OTX2, PACSIN2, PAGR1, PEX11B, PKD2L1, PLPPR1, POLR1D, PPP1R3B, PRRT4, PRX, PSG9, PSMA4, PTCH1, PTPN12, RAB29, RAB34, RAB3B, RAB6A, RAF1, RASL11A, RC3H1, RCAN1, RFPL4B, RGS13, RIOK3, RIPK1, RIPOR2, RMI2, RNF7, RPL37, RRS1, SAT2, SELENOT, SERINC1, SERTAD2, SGCG, SIGLECL1, SLC35A3, SLC44A1, SLC6A2, SLCO5A1, SMC1B, SMCO4, SNRNP27, SNTN, SNX27, SOX17, SPRTN, ST8SIA1, STRADA, STX5, SUCNR1, SUMO1, SUOX, TAF11, TBC1D3B, TBC1D3F, TBC1D3G, TBC1D3H, TBC1D4, TECTB, TENT5A, TGFA, TLX1, TMEM154, TMEM192, TRABD, TRAPPC3L, TRDMT1, TRIM34, TRIM6-TRIM34, TRIM64B, TRIM69, TRMT13, TSPO2, TTC34, UBN2, UGT2B10, UGT2B11, UGT2B28, UGT2B7, UNC45B, USP18, WARS2, WBP1L, XCR1, XKR4, YIPF5, YPEL5, YTHDF2, ZEB2, ZFP1, ZFP69B, ZKSCAN1, ZNF100, ZNF107, ZNF140, ZNF225, ZNF23, ZNF24, ZNF250, ZNF257, ZNF26, ZNF268, ZNF286A, ZNF302, ZNF322, ZNF431, ZNF441, ZNF487, ZNF492, ZNF510, ZNF544, ZNF615, ZNF616, ZNF667, ZNF678, ZNF681, ZNF707, ZNF708, ZNF716, ZNF721, ZNF83, ZNF92, ZNF98, ZWINT
Column: 12967_2023_4140_MOESM3_ESM.xlsx-TargetScan-Unnamed_1
Caption: as pairing with A instead of C, resulting in changes in the targeting mRNA [2**3**]  Additional file 3. Excel2_miR 146a target

Genes (113): A1CF, ACTN4, ADCY2, ADPRH, APIP, ARL10, BAZ2A, BCAT1, CD300E, CEP57, CORO1C, CXCR4, DARS2, DDX3X, DEPTOR, EEF2, ELOC, ERBB2, FOXE1, FOXN2, GADL1, GBP6, GPR107, H1-2, H1-4, H1-5, H2AC1, H2AC12, H2AC13, H2AC14, H2AC18, H2AC19, H2AC7, H2AC8, H2BC1, H2BC13, H2BC17, H2BC21, H2BC26, H2BC3, H2BC9, H3C1, H3C10, H3C12, H3C13, H3C14, H3C15, H3C2, H3C3, H3C4, H3C7, HLA-DOA, HLCS, HNRNPA0, ICOSLG, IFI44L, IRS2, ITPRID2, LILRB2, MAFG, MNT, MXD1, NDNF, NHERF2, NHLH2, P2RX7, PAGR1, PDIA3, PLEKHH2, PLXNA1, PRKAB2, PSD4, PSG4, PTTG1, RAB8A, RNF125, RNF19B, RREB1, SARM1, SH3TC2, SIX1, SKIL, SLC8A1, SLFN5, SOD2, SPATS2, SPCS1, SPECC1L, TEP1, TLX1, TMA16, TMEM167A, TXNL1, ULK2, VMA12, VMAC, WDR33, WDR73, ZFP1, ZFP69B, ZNF175, ZNF185, ZNF264, ZNF286A, ZNF391, ZNF415, ZNF428, ZNF487, ZNF544, ZNF616, ZNF675, ZNF678, ZNF708
Column: 12967_2023_4140_MOESM3_ESM.xlsx-miTarBase-Unnamed_1
Caption: as pairing with A instead of C, resulting in changes in the targeting mRNA [2**3**]  Additional file 3. Excel2_miR 146a target

Genes (93): ABCB10, ACOX1, ACTN4, AFAP1, AHCYL1, ALG12, APEX1, ARID4A, ATP6V1C2, ATP8A1, BAG3, C6orf62, CASP7, CD207, CDCA7, CHD9, CLEC6A, CNTD1, CORO1C, CPLX2, DDAH1, DDX3X, DNAI4, EPCIP, FANCL, FOXC1, FOXN2, GBP6, HABP2, HLA-DMB, HMGCR, HSPD1, IGFBP3, KCNJ10, KCTD2, KDELR3, LHFPL5, LIN28B, LITAF, LMBR1, LMO4, LRIG1, MBLAC2, MYL12A, NEUROD4, NFKBIB, NFKBIZ, NFYA, NHLH2, NNT, NSUN7, PEX11B, PPP1R3B, PRX, PTPN12, RAF1, RCAN1, RFPL4B, RIOK3, RRS1, SERINC1, SERTAD2, SGCG, SLC44A1, SNX27, STRADA, SUMO1, TAF11, TBC1D4, TGFA, TLX1, TMEM154, TRABD, TRDMT1, TRIM34, TRIM6-TRIM34, UGT2B28, UGT2B7, ULK2, USP18, WARS2, YIPF5, YTHDF2, ZEB2, ZFP1, ZKSCAN1, ZNF140, ZNF250, ZNF286A, ZNF441, ZNF510, ZNF678, ZNF708
Column: 12967_2023_4140_MOESM3_ESM.xlsx-More_than_four_databases_predic-Target_Gene
Caption: as pairing with A instead of C, resulting in changes in the targeting mRNA [2**3**]  Additional file 3. Excel2_miR 146a target

Paper: PMC10186648
